Gene lists read by software from the paper's tables and supplementary files (Rummagene). Names were converted to human gene symbols, whatever the organism studied; row order is not kept.

Genes (182): RUFY2, PNISR, HMCN1, CSNK2A1, BCOR, MAP2K4, ARHGAP35, ATAD2, SOX9, ARID1B, CREBBP, ARHGAP5, JMJD1C, CHD8, NPM1, EPHA2, RBM10, CDK12, MBD1, SMARCB1, RNF43, TGFBR2, TP53, CIC, DNER, ATM, TNRC6B, FAT1, HNF1A, CCDC88A, TMCO2, KANSL1, ZC3H18, PBRM1, CDH1, COL4A2, KMT2A, ACVR2A, SMARCA1, MGA, RPL5, MAP3K1, DENND6A, ELF3, ZNF292, CPEB2, RAD21, KMT2D, SPRED1, EP300, LUC7L3, USP28, CYLD, HLA-A, BAX, THUMPD3, LIMCH1, MYO6, HDAC2, KMT2B, GGCT, ASXL2, CEBPA, KMT2C, PHF6, IL32, ANO3, WT1, TP53BP1, SMAD2, GATA3, GPS2, ZMYM3, NOTCH2, VHL, GSE1, CDKN1A, NOTCH1, BAP1, AMOT, RB1, NUP98, CTNND1, HS6ST1, AOAH, GIGYF2, B2M, EPB41L4A, AJUBA, TBX3, NSD1, MBD6, KDM6A, AXIN1, ZFP36L2, AMBRA1, STX7, CTCF, ARID1A, PLEKHA6, ZNF318, MEN1, DDX3X, NEK9, FANCM, STAG2, CNOT3, SETD2, TBL1XR1, FBXW7, RASA1, FUBP1, EMG1, CTDNEP1, BRCA2, TRAF3, PHACTR4, RUNX1, ZNRF3, LARP4B, HLA-B, NCOR1, FOXA1, TCF12, ZFP36L1, SPATA6, EXO5, ZMYM4, ACVR1B, BRCA1, RGS12, IDH2, RBMX, EIF2AK3, TRIP12, THRAP3, IWS1, ARID2, CDKN1B, TBC1D10C, AFDN, KEAP1, SMARCA4, RPL22, SIN3A, DACH1, RERE, INPPL1, AMER1, ASXL1, TCF7L2, PTCH1, DNMT3A, KDM5C, SMAD4, CCAR1, ATRX, CBFB, RBM26, CASP8, WDR33, FAS, APC, ID3, HERC1, MYO1B, TET2, MED23, NAA25, USP9X, PTEN, STK11, NF1, PIK3R1, ZC3H13, NF2, CDKN2A, RBBP6, MTFR1L, AFF4, CHD2, ANKRD46
Column: pcbi.1009132.s015.csv--gene
Caption: occur in over 5% of samples in at least one cohort (S4 Fig and **S4 File**)  Frequency of frameshift mutations in tumor suppressor genes within TCGA and DFCI cohorts.Text file containing each frameshift mutation in a tumor suppressor gene and its count and frequency within a patient cohort.(CSV)  Click here for additional data file

Paper: PMC8281988
